Gene lists read by software from the paper's tables and supplementary files (Rummagene). Names were converted to human gene symbols, whatever the organism studied; row order is not kept.

Genes (13): ATG5 ATG12 LAPTM4B TSC2 BRAF HMGB1 BCL2 MAP1LC3A HS1BP3 AMBRA1 PTEN PIK3C3 ATG16L1
Column: fphar-16-1579183.nxml-TABLE_1-Molecule

Paper: PMC12119615
